Paper: PMC13616327
Gene lists read by software from the paper's tables and supplementary files (Rummagene). Names were converted to human gene symbols, whatever the organism studied; row order is not kept.

Column: ADVS-9999-e78005-s001.docx-3-Cytotoxicity
Genes (7): CTSW, GZMA, GZMB, GZMH, GZMK, NKG7, PRF1

Column: ADVS-9999-e78005-s001.docx-3-Treg_activity
Genes (7): CTLA4, FOXP3, IL2RA, LGALS1, NT5E, TGFB1, TIGIT

Column: ADVS-9999-e78005-s001.docx-3-M1_polarization
Genes (6): CD80, CD86, CXCL10, CXCL9, IL1B, TNF

Column: ADVS-9999-e78005-s001.docx-3-M2_polarization
Genes (6): CD163, IL10, IL1R2, IL4R, MARCO, MRC1

Column: ADVS-9999-e78005-s001.docx-3-DC_maturation
Genes (7): CD40, CD80, CD83, CD86, IL10, IL12B, TNF
